Paper: PMC12565962
Source: Rummagene, which extracts columns of genes from supplementary tables. Genes are given as human symbols even where the study used another organism, and not in the table's order.

Column: materials-18-04779.nxml-Table_1-Structure
Genes (5): BRD2, BTG3, GPI, OPRM1, TCFL5
